Paper: PMC10195082
Gene lists read by software from the paper's tables and supplementary files (Rummagene). Names were converted to human gene symbols, whatever the organism studied; row order is not kept.

Column: elife-82057-supp1.xlsx-RNAseq_DUX4-DUX4_geneID; elife-82057-supp1.xlsx-RNAseq_DUX4-DUX4_geneName
Caption: for 76 (67%) of these genes and more than twofold for 102 genes (90%) (**Supplementary file 1**)  Processed RNAseq data for MB135iDUX4, MB135iDUX4-F67A, and MB135iDUX4-CTD.Processed RNAseq data for MB135iDUX4, MB135iDUX4-F67A, and MB135iDUX4-CTD myoblasts untreated, treated with IFNγ, or treated with IFNγ following doxycycline-induction of the integrated transgene. Please see ‘Materials and methods’ for RNAseq analysis description. Raw data have been uploaded to GEO with the identifier GSE186244
Genes (109): A2M ANGPTL4 ANO4 APOBEC3G APOL1 APOL2 APOL3 APOL4 APOL6 ATF3 BATF2 BOC BST2 C1R C1S C4A C4B CCDC3 CD74 CIITA CSF1 CTSS CXCL9 DDX60 DTX3L EPSTI1 ETV7 FBXO6 FGF13 GBP1 GBP2 GBP4 GBP5 HAPLN3 HELZ2 HERC5 HERC6 HLA-DMA HLA-DOA HLA-DPA1 HLA-DRA HLA-DRB1 HLA-E HLA-F ICAM1 IDO1 IFI35 IFI44L IFI6 IFIH1 IFIT1 IFIT2 IFIT3 IFITM1 IL15RA IL18BP IL32 IRF1 ISG15 ISG20 ITGA2 KIAA0040 LAP3 MAP2 MCUB MDGA1 MLKL MUC1 MX1 MX2 NLRC5 NMI OAS1 OAS2 OAS3 OASL PARP12 PARP14 PARP9 PLAAT4 PMAIP1 PSMB10 PSMB8 PSMB9 RHBDF2 RIGI RNF213 SAMD9L SAMHD1 SECTM1 SERPING1 SLAMF8 SLC15A3 SOCS1 SP110 SQOR STAT1 TAP1 TAP2 TBKBP1 THEMIS2 TLR3 TNFAIP2 TNFRSF14 TNFSF13B UBE2L6 USP18 WARS1 XAF1

Column: elife-82057-supp1.xlsx-RNAseq_DUX4-F67A-DUX4F67A_geneName
Genes (137): ACSL5 ANGPTL1 ANO4 APOBEC3G APOL1 APOL2 APOL3 APOL4 APOL6 ATF3 ATP10A BATF2 BATF3 BOC BST2 BTN3A1 BTN3A3 C1R C1S C3AR1 C4A CASP1 CASP10 CCDC3 CD74 CIITA CMPK2 CSF1 CTSS CXCL10 CXCL11 CXCL9 DDX60 DDX60L DES DGKG DHX58 DTX3L EPSTI1 ETV7 FBXO6 GBP1 GBP2 GBP3 GBP4 GBP5 GCH1 GJD3 GMPR GSAP HAPLN3 HELZ2 HERC5 HERC6 HLA-DRA HLA-DRB1 HLA-DRB5 HLA-F ICAM1 IDO1 IFI27 IFI35 IFI44 IFI44L IFI6 IFIH1 IFIT1 IFIT2 IFIT3 IFITM1 IL15RA IL18BP IL31RA IL32 IRF1 IRF7 ISG15 ISG20 ITGA2 JAK2 LAP3 MDGA1 MLKL MX1 MX2 NLRC5 NMI OAS1 OAS2 OAS3 OASL PARP12 PARP14 PARP9 PLAAT4 PLEKHN1 PML PSMB10 PSMB8 RIGI RNF213 RSAD2 RTP4 SAMD9 SAMD9L SAMHD1 SECTM1 SEPTIN4 SERPING1 SLAMF8 SLC15A3 SOCS1 SP110 SQOR SSTR2 STAT1 STAT2 TAP1 TAP2 TDRD7 TESK2 THEMIS2 TLR3 TMEM140 TNC TNFAIP2 TNFRSF14 TNFSF10 TNFSF13B TRIM22 TYMP UBA7 UBE2L6 USP18 WARS1 XAF1 XIRP1

Column: elife-82057-supp1.xlsx-RNAseq_DUX4-CTD-DUX4CTD_geneName
Genes (108): A2M ABTB3 ACSL5 APOBEC3G APOL1 APOL2 APOL3 APOL4 APOL6 ASS1 ATF3 BATF2 BOC BST2 BTN3A1 BTN3A3 C1R C1S C4A CASP1 CD74 CIITA CSF1 CTSS CXCL9 DCN DDX60 DGKG DHX58 DTX3L EPSTI1 ETV7 FBXO6 FGF13 GBP1 GBP2 GBP3 GBP4 GBP5 GSAP HAPLN1 HAPLN3 HELZ2 HERC6 HLA-DRA HLA-DRB1 HLA-F ICAM1 IDO1 IFI35 IFI44L IFI6 IFIH1 IFIT1 IFIT2 IFIT3 IFITM1 IL15RA IL18BP IL31RA IL32 IRF1 ISG15 ISG20 ITGA2 ITK LAP3 LRATD1 MDGA1 MLKL MUC1 MX1 MX2 NLRC5 OAS1 OAS2 OAS3 OASL PARP12 PARP14 PARP9 PLAAT4 PSMB10 PSMB8 RTP4 SAMD9L SAMHD1 SECTM1 SERPING1 SLAMF8 SLC15A3 SLC2A5 SP110 SQOR STAT1 TAP1 TAP2 TLR3 TMEM140 TNFAIP2 TNFRSF14 TNFSF13B TYMP UBA7 UBE2L6 USP18 WARS1 XAF1
